Paper: PMC7583263
Gene lists read by software from the paper's tables and supplementary files (Rummagene). Names were converted to human gene symbols, whatever the organism studied; row order is not kept.

Column: 13578_2020_486_MOESM4_ESM.xlsx-CIN70-CIN70
Caption: Aneuploidy Score of the TCGA UCEC cohort are available at cBioPortal for Cancer Genomics [**4**]  Additional file 4: Table S1. Genes in CIN25 and CIN70
Genes (68): ACTL6A, ASF1B, ATAD2, AURKA, AURKB, CCNB1, CCNB2, CCT5, CDC20, CDC45, CDC6, CDCA3, CDCA8, CDK1, CEP55, CKAP5, CKS2, CMAS, CTPS1, DHCR7, DKC1, ECT2, ELAVL1, ESPL1, EZH2, FEN1, H2AX, H2AZ1, HDGF, KIF20A, KIF4A, LSM4, MAD2L1, MCM10, MCM2, MCM7, MELK, MSH6, MTCH2, NCAPD2, NCAPG2, NCAPH, NDUFAB1, NEK2, NEMP1, NUP205, NXT1, OIP5, PBK, PCNA, PRC1, PTTG1, RAD21, RAD51AP1, RFC4, RNASEH2A, RRM1, RRM2, SRSF2, TGIF2-RAB5IF, TOP2A, TPX2, TRIP13, TTK, UBE2C, UNG, ZWILCH, ZWINT

Column: 13578_2020_486_MOESM4_ESM.xlsx-CIN25-CIN25
Caption: Aneuploidy Score of the TCGA UCEC cohort are available at cBioPortal for Cancer Genomics [**4**]  Additional file 4: Table S1. Genes in CIN25 and CIN70
Genes (24): CCNB2, CCT5, CDC45, CDK1, ESPL1, FEN1, H2AZ1, KIF20A, MAD2L1, MCM2, MCM7, MELK, NCAPD2, PCNA, PRC1, RAD51AP1, RFC4, RNASEH2A, TGIF2-RAB5IF, TOP2A, TPX2, TRIP13, TTK, UBE2C
